Source: Rummagene, which extracts columns of genes from supplementary tables. Genes are given as human symbols even where the study used another organism, and not in the table's order.

Genes (2238): AARS1, ABCC1, ABCC10, ABCE1, ABCF1, ABCF2, ABHD12, ABHD13, ABHD2, ABHD4, ABL1, ABL2, ABTB2, ACIN1, ACLY, ACP2, ACSF3, ACSL3, ACTB, ACTG1, ACTN4, ACTR2, ADAM10, ADAR, ADARB1, ADCY3, ADD1, ADIPOR1, ADIPOR2, ADM, ADNP, ADNP2, ADO, ADPGK, ADRM1, AEN, AFF1, AFF4, AFG3L2, AGAP1, AGPAT1, AGPAT5, AGTPBP1, AHCTF1, AHCY, AHCYL1, AHNAK, AHR, AIMP2, AJUBA, AKAP1, AKAP10, AKAP13, ALAS1, ALDH18A1, ALDH1B1, ALDH3A2, ALDH9A1, ALG1, ALG11, ALG9, ALKBH4, ALKBH5, AMIGO1, AMMECR1L, AMOTL1, AMOTL2, AMZ2, ANAPC7, ANGEL2, ANKH, ANKLE2, ANKRD10, ANKRD11, ANKRD13B, ANKRD13D, ANKRD17, ANKRD26, ANKRD40, ANKS1A, ANP32A, ANP32B, ANTXR1, ANXA2, ANXA6, AP1G1, AP2M1, AP3B1, APBB2, APEH, APEX1, APEX2, APH1A, APLP2, APOO, APP, APRT, ARCN1, ARF1, ARF6, ARFGEF1, ARFGEF2, ARFIP2, ARGLU1, ARHGAP1, ARHGAP11A, ARHGAP18, ARHGAP21, ARHGAP32, ARHGAP5, ARHGEF12, ARHGEF7, ARID1A, ARID1B, ARID2, ARID4B, ARID5B, ARK2N, ARL5B, ARL6IP1, ARL6IP5, ARMC6, ARMC7, ARPC5, ARPC5L, ARRDC3, ARSG, ASB13, ASCC2, ASCC3, ASF1B, ASH1L, ASPM, ASPNAT, ASXL1, ASXL2, ATAD3A, ATF3, ATF5, ATF6, ATF7, ATF7IP, ATG13, ATG4B, ATG5, ATL3, ATMIN, ATP11A, ATP13A1, ATP1A1, ATP1B1, ATP1B3, ATP2A2, ATP2B1, ATP6AP1, ATP6AP2, ATP6V0A2, ATP6V0B, ATP6V0E1, ATP8B2, ATP9A, ATRN, ATRX, ATXN1, ATXN10, ATXN1L, ATXN7L1, ATXN7L3, AVL9, AXL, AZI2, AZIN1, B2M, B3GALT6, B3GAT3, B3GNT2, B4GALNT4, B4GALT1, B4GALT3, B4GALT5, BACE1, BACE2, BACH1, BAG5, BAG6, BAIAP2L1, BAK1, BANF1, BARD1, BASP1, BAZ1A, BAZ1B, BAZ2A, BBX, BCAP29, BCAP31, BCAR3, BCAT1, BCAT2, BCL2L12, BCL2L13, BCL7A, BCL7B, BCLAF1, BCOR, BCORL1, BET1L, BFAR, BICD1, BICD2, BIRC6, BLCAP, BLOC1S2, BLOC1S3, BLTP2, BLTP3A, BMPR2, BPNT2, BPTF, BRD1, BRD2, BRD3, BRD4, BRD8, BRI3BP, BRPF1, BSDC1, BST2, BTBD7, BTG2, BTN2A1, BTN3A1, BTN3A2, BUD13, C14orf119, C18orf54, C19orf44, C19orf53, C1QBP, C1QTNF6, C1R, C1orf159, C1orf74, C21orf58, C2CD3, C2orf68, C5orf15, C5orf22, C5orf24, C5orf34, C6orf120, C6orf136, C6orf89, C8orf33, CA5B, CACNA2D1, CADM1, CALD1, CALM1, CALR, CALU, CAMK2G, CAMSAP2, CANT1, CANX, CAPN2, CAPRIN1, CAPZB, CASC3, CASP2, CAST, CAV1, CBFA2T2, CBS, CBX5, CBX6, CC2D1A, CCAR1, CCDC134, CCDC28B, CCDC47, CCDC6, CCDC86, CCN1, CCN2, CCNB1, CCND1, CCND3, CCNF, CCNG1, CCNI, CCNK, CCNL1, CCNT1, CCNT2, CCT4, CCT5, CCT6A, CCT7, CD164, CD2BP2, CD320, CD44, CD47, CD55, CD59, CD63, CD83, CD9, CD99L2, CDC20, CDC25A, CDC25B, CDC27, CDC37, CDC42BPA, CDC42EP4, CDC42SE1, CDCA4, CDCA5, CDIN1, CDK12, CDK13, CDK2, CDK6, CDKN1A, CDKN1B, CDR2L, CDT1, CDV3, CEBPB, CEBPG, CEBPZ, CELF1, CELSR1, CEMIP2, CENPB, CENPF, CENPN, CENPO, CEP104, CEP97, CEPT1, CERS2, CERS5, CFLAR, CHAF1A, CHAMP1, CHCHD3, CHCHD7, CHD2, CHD3, CHD4, CHD6, CHD7, CHD8, CHD9, CHDH, CHID1, CHKA, CHML, CHMP1B, CHST15, CHST3, CHSY1, CHTF8, CIAO2B, CIAPIN1, CIZ1, CKAP4, CKAP5, CLCN3, CLCN4, CLCN6, CLINT1, CLMP, CLN6, CLPTM1, CLSTN1, CLTA, CLTC, CLU, CMIP, CMTM4, CNBP, CNNM2, CNOT1, CNOT6, CNOT6L, CNOT8, CNP, CNPPD1, CNPY3, CNST, COG1, COL5A1, COPA, COPB2, COPE, COPS7B, COPZ1, COX6A1, COX8A, CPAP, CPD, CPNE3, CPS1, CPSF7, CREB3L2, CREBBP, CREBZF, CREG1, CRIM1, CRK, CRKL, CRTAP, CRTC2, CRTC3, CS, CSDE1, CSE1L, CSF1, CSNK1A1, CSNK1D, CSNK1E, CSNK2A1, CSNK2A2, CSRNP2, CSTF1, CSTF2T, CTBP1, CTC1, CTDNEP1, CTDSP1, CTDSP2, CTH, CTNNA1, CTNNB1, CTNS, CTSA, CTSB, CTSD, CTSZ, CTTN, CUL4A, CUX1, CXADR, CYB561, CYB561D2, CYB5R3, CYP1B1, CYREN, CYTH1, DAB2, DAD1, DAP, DAXX, DAZAP1, DAZAP2, DBNDD1, DCAF5, DCAF7, DCAF8, DCBLD1, DCLRE1B, DCTN4, DCTN5, DCUN1D2, DDA1, DDB2, DDOST, DDR1, DDX17, DDX21, DDX23, DDX24, DDX27, DDX3X, DDX42, DDX5, DDX55, DDX59, DDX6, DEDD, DEGS1, DEK, DELE1, DENND2B, DENND4B, DENND5A, DENND5B, DERL1, DERL2, DGKD, DHCR24, DHRS3, DHRS7B, DHX15, DHX30, DHX33, DHX38, DHX9, DIABLO, DIAPH1, DICER1, DIDO1, DIP2B, DIPK2A, DIS3, DISP1, DIXDC1, DKC1, DLAT, DLG5, DMD, DNAJA1, DNAJB1, DNAJB12, DNAJC14, DNAJC21, DNAJC3, DNAJC30, DNAJC5, DNAJC7, DNAJC8, DNASE2, DNTTIP2, DOCK5, DOLPP1, DONSON, DPAGT1, DPH2, DPM2, DPP9, DPYSL2, DR1, DROSHA, DSE, DSG2, DSP, DSTYK, DUSP16, DUSP2, DUSP7, DYNC1H1, DYNC1LI1, DYNLL1, DYNLL2, DYNLRB1, DYRK1A, DYRK2, E2F2, E2F3, E2F7, EBP, EBPL, ECE1, ECHDC1, ECHS1, EDEM1, EDEM2, EDF1, EDNRA, EED, EEF1D, EEF2, EFEMP1, EFTUD2, EGLN1, EIF1, EIF1AD, EIF1AX, EIF2A, EIF2AK1, EIF2B1, EIF2S3, EIF3A, EIF3B, EIF3D, EIF3G, EIF3H, EIF3K, EIF3L, EIF4A2, EIF4A3, EIF4B, EIF4EBP2, EIF4G1, EIF4G2, EIF4H, EIF5, EIF5A, EIF5B, EIF6, ELAC2, ELAVL1, ELF3, ELK1, ELOVL1, ELOVL5, ELOVL6, ELP3, EME1, EML4, EMP2, EMP3, ENAH, ENO1, ENTR1, EP300, EP400, EPB41, EPC1, EPHB4, EPM2AIP1, EPN2, EPOR, ERC1, ERCC4, ERCC6L2, ERCC8, ERGIC1, ERGIC3, ERP29, ERRFI1, ESPL1, ESYT1, ESYT2, ETF1, ETS2, ETV3, EVC, EXOC5, EXOC7, EXOSC2, EXT1, EXT2, EZR, FADS1, FAF2, FAM107B, FAM114A1, FAM117B, FAM120A, FAM120C, FAM131A, FAM20B, FAM217B, FAM32A, FAM53C, FAM8A1, FANCC, FANCD2, FANCM, FAR1, FARS2, FAT1, FBLN1, FBLN5, FBRSL1, FBXL18, FBXL4, FBXO34, FBXO41, FBXO42, FBXO45, FBXO46, FBXW2, FDFT1, FEM1B, FEN1, FERMT1, FERMT2, FGFR3, FIGN, FIGNL1, FITM2, FJX1, FKBP15, FKBP4, FKBP9, FKBPL, FLAD1, FLCN, FLNB, FLOT1, FLVCR1, FN1, FNIP1, FOSL2, FOXK2, FOXO1, FOXRED2, FRAT2, FRS2, FRYL, FSTL1, FTH1, FTL, FUBP1, FUBP3, FUCA2, FUS, FXYD5, FZD6, FZD8, G3BP1, GABARAP, GABARAPL1, GALNS, GALNT10, GANAB, GAPDH, GAS2L3, GATAD1, GATAD2A, GATAD2B, GBA1, GCC1, GDAP2, GDE1, GDF11, GDI1, GEMIN5, GFOD1, GGA3, GIGYF2, GJC1, GLA, GLCCI1, GLG1, GLT8D1, GNA13, GNAS, GNB1, GNG12, GNL3L, GNPNAT1, GNS, GOLM1, GOLM2, GOLPH3, GON4L, GORASP1, GOSR1, GOSR2, GOT1, GOT2, GPAA1, GPATCH2, GPATCH8, GPBP1, GPI, GPR107, GPR161, GPR176, GPX8, GRINA, GRPEL1, GRPEL2, GRSF1, GSK3B, GSPT1, GSTK1, GSTP1, GTF2A1, GTF2A2, GTF2E1, GTF3C2, GTF3C4, GTPBP1, GTPBP2, GTSE1, GXYLT2, H1-2, H2AC6, H2AZ1, H2AZ2, H2BC12, H2BC21, H4C8, HAPSTR1, HARBI1, HARS2, HCFC1, HDAC7, HDGF, HDHD3, HDLBP, HEATR1, HEATR6, HEG1, HELZ, HEXB, HEXIM1, HGSNAT, HIF1A, HIGD2A, HINT1, HIP1, HIPK1, HIVEP1, HK1, HLCS, HM13, HMGA1, HMGCR, HMGCS1, HMGXB3, HNRNPA0, HNRNPA2B1, HNRNPC, HNRNPH1, HNRNPK, HNRNPU, HNRNPUL1, HP1BP3, HPS5, HS6ST2, HSDL1, HSP90AA1, HSP90AB1, HSP90B1, HSPA13, HSPA14, HSPA1B, HSPA5, HSPA8, HSPA9, HSPB1, HSPB8, HSPD1, HSPH1, HTRA3, HTT, HUWE1, HYOU1, IARS1, ICMT, ICOSLG, ID3, IDS, IER2, IER5, IFITM2, IFITM3, IFNAR1, IGBP1, IGF1R, IGF2BP1, IGF2R, IGFBP3, IGFBP4, IKBKB, IL17RA, IL17RB, ILF3, ILRUN, IMMT, IMP4, INCENP, ING5, INPP5E, INPPL1, INSR, INTS10, INTS12, INTS3, INTS7, INVS, IP6K2, IPO13, IPO5, IPO7, IPO8, IPO9, IQGAP1, IRAK1, IRF2BP2, IRF2BPL, IRS1, IRS2, ISOC2, IST1, ITFG1, ITGB1, ITGB5, ITM2B, ITPR3, ITPRIP, ITPRIPL2, IVD, IVNS1ABP, IWS1, JAK1, JAK2, JMY, JRK, JUND, KANK1, KANK2, KANSL1, KANSL3, KARS1, KAT2A, KAT6A, KBTBD6, KCNK1, KCTD12, KCTD15, KCTD2, KCTD20, KCTD7, KDELR1, KDELR2, KDELR3, KDM1A, KDM2A, KDM5C, KDM6A, KHDRBS1, KHSRP, KIAA0040, KIAA0232, KIAA0513, KIAA0753, KIAA0825, KIAA1549, KIAA1958, KIDINS220, KIF13A, KIF18B, KIF1B, KIF20A, KIF24, KIF2A, KIF2C, KIF3B, KLF13, KLF3, KLF6, KLHDC10, KLHL18, KLHL36, KLHL5, KLHL9, KPNA1, KPNA3, KPNA6, KPNB1, L3MBTL2, LAMB1, LAMC3, LAMP1, LAMTOR1, LAPTM4B, LARP1, LARP1B, LARP4, LARP4B, LARS2, LASP1, LATS1, LBR, LCLAT1, LCORL, LDHA, LDLR, LDLRAP1, LEMD2, LEMD3, LEPROTL1, LETM1, LETMD1, LGR4, LHFPL2, LHX4, LIFR, LIMA1, LIMCH1, LIMD1, LIMK2, LITAF, LMAN2, LMBR1, LMF2, LMNA, LMO7, LMTK2, LNPEP, LONP2, LOXL2, LPGAT1, LPL, LPP, LRCH1, LRFN4, LRIG2, LRP10, LRP6, LRP8, LRPAP1, LRRC59, LRRC8A, LRRC8C, LRRC8D, LSM14B, LSM4, LUZP1, LYPD3, M6PR, MACIR, MAD2L1BP, MAGEF1, MAGT1, MAML1, MAN1A2, MAN2B2, MANBAL, MANEA, MANEAL, MAP2K1, MAP2K4, MAP3K11, MAP3K2, MAP3K4, MAP4, MAP7, MAP7D1, MAPK1, MAPK1IP1L, MAPK4, MAPKBP1, MAPRE1, MARVELD1, MAT2A, MAU2, MAVS, MBD4, MBD6, MBOAT1, MCAM, MCFD2, MCL1, MCM2, MCM3, MCM5, MCM7, MDC1, MDH2, MDM2, MDN1, MECP2, MED1, MED10, MED13, MED13L, MED22, MED26, MED29, MED6, MEF2A, MELK, MEPCE, MET, METAP2, METTL1, METTL14, METTL16, METTL21A, MEX3D, MFAP1, MFAP3, MFHAS1, MFN2, MGA, MGAT5, MGRN1, MIA3, MICA, MICAL3, MICALL1, MID1, MIDN, MIER3, MKI67, MKLN1, MKNK2, MLEC, MLKL, MLX, MLXIP, MMS22L, MN1, MOCOS, MON2, MPDU1, MPRIP, MPZL1, MRAS, MRFAP1, MRI1, MRPL10, MRPL34, MRPL35, MRPL37, MRPS25, MRPS27, MRPS30, MRTFA, MRTFB, MSANTD3, MSANTD4, MSI2, MSL1, MSL2, MSMO1, MSN, MTCH2, MTDH, MTF1, MTF2, MTFP1, MTHFD1L, MTHFSD, MTMR14, MTMR4, MTRFR, MTX1, MUL1, MXD4, MYADM, MYC, MYH10, MYH9, MYL12B, MYO10, MYO1C, NAA10, NAA15, NAA20, NAA30, NAA40, NAA60, NAB1, NACA, NACC2, NAP1L4, NAT10, NAV1, NCAPD2, NCBP1, NCEH1, NCLN, NCOA1, NCOA2, NCOA3, NCOA5, NCOA6, NCOA7, NCR3LG1, NCSTN, NDE1, NDUFA12, NDUFA2, NDUFB4, NDUFB7, NDUFV1, NDUFV3, NECAB3, NECAP2, NEK6, NENF, NEO1, NETO2, NEU1, NF1, NF2, NFAT5, NFATC2IP, NFATC3, NFE2L1, NFE2L2, NFIA, NFIB, NFIC, NFIL3, NFS1, NFYA, NHS, NIF3L1, NIPA1, NIPA2, NIPBL, NIT1, NKTR, NME6, NMT1, NOA1, NOB1, NOC3L, NOL6, NOL9, NOMO1, NONO, NOP10, NOP16, NOP2, NOTCH2, NPC1, NPDC1, NPTN, NPTX1, NR3C1, NRF1, NRM, NRP1, NSD1, NSUN2, NSUN4, NT5C2, NT5DC2, NUAK1, NUAK2, NUCB1, NUCKS1, NUCLEOLIN, NUDCD3, NUDT19, NUFIP2, NUP107, NUP153, NUP155, NUP188, NUP214, NUP50, NUP62, NUP98, NUSAP1, NUTF2, NXF1, NXN, OAZ1, OAZ2, OBSCN, ODC1, OGDH, OGT, OLFM1, OLFML2A, ORAI2, OS9, OSBP, OSBPL2, OTUD3, OTUD4, OXSR1, PA2G4, PABPC1, PABPC4, PACSIN2, PAIP2, PAK2, PAQR5, PAQR7, PARVB, PATL1, PATZ1, PCBP1, PCBP2, PCF11, PCGF3, PCID2, PCOLCE, PCSK7, PCSK9, PCYOX1, PDCD11, PDCD6IP, PDE12, PDGFA, PDIA3, PDIA4, PDIA6, PDP2, PDPK1, PDRG1, PDXDC1, PDXK, PEA15, PEAK1, PEBP1, PEG10, PERP, PEX13, PEX26, PFKFB3, PFKP, PFN1, PGAP2, PGBD1, PGD, PGK1, PGRMC2, PHACTR4, PHB1, PHB2, PHF12, PHF14, PHF19, PHF20, PHF5A, PHF8, PHGDH, PHKB, PHLDB2, PHLPP2, PHRF1, PIAS1, PIF1, PIGM, PIGO, PIGS, PIGV, PIK3C2B, PIK3CB, PIK3R4, PIM2, PIP4K2C, PIP5K1A, PITPNB, PKMYT1, PKN2, PLA2G15, PLCD3, PLD3, PLEKHA2, PLK1, PLOD1, PLOD3, PLP2, PMEPA1, PMF1, PMM2, PMP22, PMPCA, PNKD, PNPO, PNPT1, PODXL, POFUT1, POGK, POGLUT3, POGZ, POLDIP2, POLE, POLE3, POLR1A, POLR2A, POLR2C, POLR3D, POMGNT1, POP1, PPARGC1B, PPCDC, PPIB, PPIF, PPIL2, PPM1A, PPM1B, PPM1D, PPM1G, PPP1CB, PPP1CC, PPP1R10, PPP1R11, PPP1R15B, PPP1R26, PPP2CA, PPP2R2A, PPP2R5C, PPP4R1, PPP6C, PPP6R1, PPP6R2, PPP6R3, PRC1, PRCC, PRDM4, PRDX1, PRDX6, PREB, PRKAA1, PRKAB1, PRKAR1A, PRKCSH, PRKDC, PRKX, PRMT6, PRNP, PROCR, PROSER1, PRP4K, PRPF38A, PRPF6, PRPF8, PRR11, PRR13, PRRC1, PRRC2B, PRRC2C, PRSS23, PSAP, PSEN1, PSMA2, PSMA3, PSMA4, PSMB5, PSMC4, PSMC5, PSMD12, PSMD2, PSMD7, PSMD8, PSME3, PTBP1, PTBP3, PTCH1, PTDSS1, PTEN, PTGES2, PTGES3, PTGR3, PTMA, PTP4A1, PTP4A2, PTPN11, PTPN12, PTPN14, PTPN21, PTPN9, PTPRJ, PTPRS, PTRH2, PTTG1IP, PUM1, PURB, PWP1, PWWP2B, PXDN, PYGL, PYGO2, QKI, QSER1, RAB10, RAB11FIP5, RAB14, RAB1B, RAB22A, RAB34, RAB35, RAB3GAP2, RAB5A, RAB7A, RAB8A, RABEP1, RAC1, RAD1, RAD54L2, RAF1, RALGPS2, RAN, RANBP3, RAP1GAP2, RAP2B, RAP2C, RAPH1, RASAL2, RASSF3, RASSF8, RB1, RB1CC1, RBBP6, RBFOX2, RBM10, RBM12, RBM12B, RBM14, RBM15, RBM23, RBM26, RBM28, RBM3, RBM33, RBM39, RBMX, RC3H1, RC3H2, RCC2, RCN1, RCN2, RCOR1, RCOR3, RDH11, RDH13, REEP5, REPIN1, RER1, RERE, REST, RFT1, RFWD3, RHOB, RICTOR, RIMKLB, RINT1, RLIM, RMI2, RNASEH2A, RNASEH2C, RNASEK, RNF10, RNF111, RNF114, RNF121, RNF139, RNF145, RNF181, RNF182, RNF20, RNF212, RNF213, RNF217, RNF24, RNF34, RNF4, RNFT2, RNH1, RNMT, RNPS1, ROCK2, RPAP1, RPL10, RPL13, RPL13A, RPL15, RPL18, RPL27A, RPL28, RPL3, RPL32, RPL35, RPL36, RPL37A, RPL38, RPL4, RPL41, RPL6, RPL8, RPL9, RPLP1, RPN1, RPN2, RPP30, RPRD1B, RPRD2, RPS15A, RPS21, RPS23, RPS4X, RPS5, RPS6KB1, RPS7, RPUSD2, RRAGA, RRBP1, RREB1, RRM2, RRP1B, RRP36, RRP7A, RSBN1L, RSF1, RSL1D1, RTN3, RTN4, RUNDC1, RUVBL1, RXRA, S100A11, S100A4, SACS, SAP30BP, SAPCD2, SAR1A, SAR1B, SART3, SCAF1, SCAF8, SCAMP3, SCARB2, SCD, SCO1, SCYL2, SDAD1, SDC1, SDC4, SDHA, SDHC, SEC14L1, SEC16A, SEC24A, SEC24C, SEC31A, SECISBP2L, SEL1L3, SENP2, SEPHS1, SEPHS2, SERBP1, SERINC3, SERPINB6, SERPINE2, SERTAD1, SERTAD2, SET, SETD1B, SETD2, SETD3, SETD5, SETDB1, SETX, SF3A3, SF3B2, SF3B3, SF3B4, SFPQ, SFT2D2, SFXN4, SGK1, SGMS1, SGPP1, SH2D4A, SH3BP4, SH3PXD2A, SH3PXD2B, SHMT2, SHPK, SHROOM3, SIAH1, SIGMAR1, SIK3, SIKE1, SIN3A, SIPA1L1, SIPA1L3, SIRAL2, SIX4, SKIL, SLAIN2, SLC11A2, SLC15A4, SLC16A1, SLC16A5, SLC1A3, SLC20A2, SLC22A5, SLC23A2, SLC25A11, SLC25A17, SLC25A28, SLC25A3, SLC25A36, SLC25A37, SLC25A5, SLC26A2, SLC29A1, SLC2A3, SLC2A6, SLC30A1, SLC30A5, SLC31A1, SLC33A1, SLC35A5, SLC35B2, SLC35B4, SLC35E1, SLC35E3, SLC35F2, SLC35F5, SLC36A1, SLC37A3, SLC38A1, SLC38A2, SLC38A7, SLC39A1, SLC39A10, SLC39A11, SLC39A14, SLC39A6, SLC39A7, SLC39A9, SLC41A1, SLC43A2, SLC45A4, SLC48A1, SLC5A6, SLC6A6, SLC6A8, SLC75A1, SLC7A1, SLC7A11, SLC7A2, SLC7A6, SLCO3A1, SMAD2, SMAD3, SMAD4, SMAD5, SMARCD1, SMC1A, SMG1, SMG5, SMG7, SMG8, SMNDC1, SMOC1, SMPD1, SMPD4, SMURF1, SMYD5, SND1, SNRNP200, SNRPC, SNRPF, SNX12, SNX13, SNX19, SNX2, SNX27, SNX9, SOAT1, SOCS2, SOCS4, SON, SOS1, SOWAHC, SOX12, SOX4, SP1, SP3, SPAG5, SPATA13, SPCS1, SPECC1, SPEN, SPHK2, SPIN1, SPPL2A, SPPL3, SPRED2, SPRING1, SPTAN1, SPTBN1, SQLE, SRA1, SREBF2, SREK1, SRP68, SRPK1, SRPRB, SRRM1, SRSF1, SRSF11, SRSF2, SRSF3, SRSF5, SS18, SSH1, SSH2, SSNA1, SSR1, SSR2, SSR4, SSRP1, ST3GAL2, STAM, STARD7, STAU1, STIL, STIP1, STK17B, STK25, STK35, STK4, STOM, STRN3, STT3A, STT3B, STX16, STX6, STXBP1, STYX, SUB1, SUGP2, SUMO3, SUN1, SUPT16H, SUPT6H, SURF6, SYDE1, SYDE2, SYNCRIP, SYNJ2, SYVN1, TAB2, TACC2, TADA2B, TAF1C, TAF4, TAF5L, TAF7, TALDO1, TANC2, TANK, TAOK1, TAP2, TAPBP, TARS1, TASOR, TASOR2, TATDN2, TBC1D13, TBC1D14, TBC1D16, TBC1D24, TBC1D4, TBCC, TBL1X, TBP, TCERG1, TCF12, TCF19, TCF20, TCFL5, TEAD1, TENT4A, TENT4B, TENT5A, TEX10, TEX2, TEX261, TFE3, TFG, TFRC, TGFBR1, TGIF2, TGOLN2, TGS1, THADA, THBS1, THOP1, THUMPD1, TIAL1, TIMM13, TIMM22, TIMM44, TIMM50, TIMM8A, TIMP1, TIMP2, TIPIN, TJP1, TKT, TLE3, TLK2, TLN1, TM2D2, TM7SF3, TM9SF3, TM9SF4, TMBIM6, TMCC1, TMCO1, TMCO4, TMED10, TMED2, TMED5, TMED8, TMEM107, TMEM109, TMEM127, TMEM129, TMEM132A, TMEM14C, TMEM161A, TMEM165, TMEM167B, TMEM168, TMEM170A, TMEM18, TMEM184B, TMEM184C, TMEM186, TMEM192, TMEM201, TMEM209, TMEM214, TMEM245, TMEM33, TMEM37, TMEM38B, TMEM39A, TMEM39B, TMEM43, TMEM51, TMEM79, TMEM87A, TMEM97, TMPO, TMSB10, TMSB4X, TMTC1, TMUB1, TNFAIP1, TNFAIP2, TNFRSF10B, TNFRSF10D, TNFRSF1A, TNFRSF21, TNPO1, TNPO2, TNRC6A, TNRC6B, TNS3, TOB2, TOMM20, TOMM34, TOMM40, TOMM40L, TOP3A, TOPBP1, TOR1AIP1, TOR1AIP2, TOR1B, TOR3A, TPBG, TPI1, TPM2, TPM3, TPP1, TPRA1, TPT1, TPX2, TRA2B, TRAF2, TRAK1, TRAM2, TRAPPC10, TRAPPC8, TRERF1, TRIB1, TRIM11, TRIM14, TRIM25, TRIM26, TRIM27, TRIM32, TRIM41, TRIM56, TRIM65, TRIO, TRIP12, TRIP6, TRUB2, TSC22D2, TSEN54, TSFM, TSPAN14, TSPAN3, TSPAN4, TSPYL1, TSR1, TSR2, TTC28, TTI1, TTPAL, TUBA1A, TUBA1B, TUBA1C, TUBA4A, TUBB, TUBB6, TUBGCP4, TUFT1, TUG1, TULP4, TUT4, TXN2, TXNDC15, TXNRD1, U2AF1, U2AF2, UBA1, UBA52, UBA6, UBAC2, UBAP2L, UBC, UBE2D2, UBE2D3, UBE2G1, UBE2J1, UBE2L3, UBE2Q1, UBE2S, UBE2V1, UBE2Z, UBE3B, UBE4A, UBIAD1, UBN1, UBN2, UBP1, UBQLN1, UBQLN2, UBQLN4, UBTD2, UBXN1, UCHL5, UCK2, UGCG, UHMK1, UMPS, UNC119B, UNC13B, UPF2, UQCR10, UQCR11, UQCRC2, URB1, URGCP, USF1, USP10, USP22, USP25, USP3, USP30, USP31, USP36, USP37, USP38, USP47, USP6NL, USP7, USP9X, VAMP3, VARS1, VASN, VAT1, VCF1, VCF2, VCL, VCP, VCPIP1, VDAC1, VEGFA, VEZT, VIM, VKORC1, VMP1, VOPP1, VPS25, VPS35, VPS39, VPS4A, WAC, WARS1, WASL, WBP11, WBP2, WDHD1, WDR1, WDR25, WDR26, WDR27, WDR33, WDR43, WDR46, WDR55, WDR77, WDR82, WHAMM, WIPF2, WNK1, WNT3, WNT5A, WSB2, WSCD1, WTAP, XBP1, XK, XPO1, XPO4, XPO5, XPO6, XPO7, XPOT, XPR1, XRCC1, XRCC6, XXYLT1, XYLT1, YAP1, YARS1, YIPF3, YIPF4, YJU2B, YPEL5, YTHDF1, YTHDF3, YWHAB, YWHAG, YWHAQ, YWHAZ, YY1, YY1AP1, ZBED4, ZBED5, ZBED8L, ZBTB10, ZBTB11, ZBTB2, ZBTB24, ZBTB35, ZBTB37, ZBTB38, ZBTB4, ZBTB40, ZBTB44, ZBTB5, ZBTB6, ZBTB7A, ZC3H11A, ZC3H15, ZC3H18, ZC3H4, ZC3HAV1, ZCCHC14, ZCCHC2, ZCCHC8, ZDHHC18, ZDHHC3, ZDHHC5, ZDHHC7, ZDHHC9, ZEB1, ZFAND5, ZFAND6, ZFC3H1, ZFHX3, ZFP36L2, ZFP64, ZFX, ZFYVE19, ZHX3, ZIC5, ZKSCAN1, ZKSCAN5, ZMAT2, ZMIZ1, ZMIZ2, ZMPSTE24, ZMYM3, ZMYND8, ZNF12, ZNF121, ZNF136, ZNF140, ZNF142, ZNF146, ZNF148, ZNF160, ZNF202, ZNF207, ZNF213, ZNF217, ZNF275, ZNF281, ZNF286A, ZNF292, ZNF317, ZNF318, ZNF319, ZNF324, ZNF35, ZNF367, ZNF384, ZNF398, ZNF445, ZNF451, ZNF460, ZNF473, ZNF496, ZNF507, ZNF526, ZNF543, ZNF544, ZNF550, ZNF562, ZNF580, ZNF592, ZNF598, ZNF605, ZNF615, ZNF623, ZNF629, ZNF638, ZNF641, ZNF664, ZNF689, ZNF691, ZNF700, ZNF740, ZNF746, ZNF761, ZNF764, ZNF776, ZNF778, ZNF841, ZNFX1, ZRANB1, ZSCAN12, ZSCAN29, ZSWIM1, ZSWIM6, ZWINT, ZYX
Column: supp_073502.119_Supplemental_TableS2_VennDiagram_Overlap_Analysis_GeneLists_SuppTable.xlsx-UpRegulated_vs_YTH2-RIP-Unnamed_2
Caption: Supplemental Material

Genes (1115): AAMP, ABCA2, ABCA3, ABCD4, ABCF3, ABHD14B, ABR, ABT1, ACO2, ACTR5, ADAMTS7, ADCK2, ADCY9, ADCYAP1R1, ADPRS, AEBP1, AFG2B, AGAP3, AGPAT2, AGRN, AHDC1, AIFM2, AJAP1, AKNA, AKT1, AKT2, ALDOA, ALG12, ALG2, ALKBH2, ALPL, AMBRA1, AMPD2, ANAPC2, ANGEL1, ANKRD24, ANKRD52, ANO7, ANO8, ANTXR2, AOC2, AP2A1, AP2A2, APBA2, APBA3, APBB1, APCDD1L, APOE, ARAP1, ARAP3, ARC, ARFGAP1, ARHGAP17, ARHGAP22, ARHGAP35, ARHGDIA, ARHGEF11, ARHGEF16, ARHGEF17, ARHGEF18, ARHGEF19, ARHGEF4, ARL4D, ARL8A, ARRDC1, ARVCF, ASAP3, ASL, ASPHD2, ASPSCR1, ASTN2, ATG2A, ATG9A, ATN1, ATP2A3, AVPI1, AXIN1, B4GALNT3, B4GALT2, B4GALT7, B9D2, BAHD1, BAIAP2, BAMBI, BAP1, BAX, BCAM, BCKDK, BCL2L1, BCL9, BCL9L, BCR, BIN3, BMF, BMP1, BOK, BRAT1, BRMS1, BRSK2, BSG, BTBD2, BTBD6, BTG1, BYSL, C11orf24, C14orf93, C19orf47, C1orf115, C1orf94, C3orf18, C8orf58, CA12, CACNA1B, CACNA1G, CACNA1H, CACNA2D2, CACNB1, CACNB3, CACNG7, CACNG8, CALM3, CAMSAP1, CAND2, CAPN1, CAPN5, CAPNS1, CARD10, CARD11, CARM1, CARS1, CBX2, CCBE1, CCDC102A, CCDC40, CCDC51, CCDC71L, CCDC8, CCDC85B, CCDC97, CCM2, CCNJL, CCS, CD276, CD82, CDC34, CDC42BPB, CDC42EP1, CDC42EP2, CDH4, CDHR1, CDK10, CDK16, CDK18, CDK20, CDK2AP2, CDK5R1, CDK9, CELSR2, CELSR3, CEND1, CEP250, CERS4, CES2, CFAP144, CHERP, CHMP1A, CHMP7, CHPF, CHST10, CHST14, CHST8, CHST9, CIAO3, CIB2, CIC, CITED2, CITED4, CLCN7, CLDN19, CLDN6, CLEC16A, CLIP2, CLK3, CLP1, CLPB, CLPTM1L, CNIH2, CNIH3, CNKSR1, CNOT12, COASY, COBL, COL18A1, COL6A2, COL6A3, COL8A2, COL9A2, COMMD5, CORO2B, COX6B2, CPSF4, CPXM1, CREB3, CREB3L1, CRTC1, CSK, CSPG4, CSTPP1, CTIF, CTXN1, CUEDC1, CUL7, CUL9, CXXC5, CYBA, CYTH2, D2HGDH, DAB2IP, DAG1, DAGLB, DAPK3, DBN1, DCAF15, DCHS1, DCTPP1, DDX28, DDX41, DDX54, DEAF1, DENND2A, DGCR2, DGKZ, DHCR7, DHX37, DIPK1B, DIRAS1, DLG4, DLGAP4, DMPK, DMWD, DNAJC9, DNM1, DOK1, DOK4, DOLK, DOT1L, DPH1, DPP3, DPYSL5, DTX1, DUS3L, DUSP4, DVL1, DYNC2I2, DYSF, E2F1, E2F4, EBF4, ECEL1, ECSIT, EEF1A2, EEFSEC, EFNB1, EFS, EHD1, EHD2, EHD3, EHD4, EHMT1, EMILIN3, EML3, ENC1, ENGASE, ENPP5, ENTPD6, ENTREP3, EOLA1, EPB41L1, EPDR1, EPHA2, EPHA8, EPHB2, EPHB6, EPHX1, EPN1, EPS8L1, ERBB2, ERF, ESPN, ETNK2, ETV4, EXOC3, EXTL3, F2R, FAHD2B, FAM174C, FAM20C, FAM53B, FASN, FASTK, FASTKD4, FBLN2, FBN3, FBXL12, FBXL15, FBXL19, FBXO10, FBXO2, FBXO31, FBXW5, FCHSD1, FDXR, FGFRL1, FHIP1B, FHL3, FHOD3, FIBCD1, FIZ1, FKBP10, FKBP8, FLII, FLNA, FLNC, FLT4, FN3K, FN3KRP, FNDC5, FOXA3, FOXK1, FOXM1, FOXO4, FOXRED1, FSCN1, FURIN, FXYD6, FYN, FZD2, FZR1, G6PD, GAA, GAL3ST3, GALNT14, GALNT2, GAMT, GAS2L1, GAS7, GASK1A, GCAT, GDF15, GEMIN4, GEMIN8, GFER, GIPC1, GLIS2, GLT1D1, GMEB2, GMIP, GNA12, GNB1L, GNG7, GPC1, GPC2, GPR162, GPRC5C, GPRIN1, GPT2, GRB7, GRIK5, GRK6, GRM4, GRN, GRWD1, GSPT2, GSS, GTF3C1, GTF3C5, H1-0, H1-10, H2AX, H6PD, HCN4, HDAC4, HDAC5, HERPUD1, HEXD, HEYL, HGS, HIRIP3, HNRNPF, HPS6, HS1BP3, HS6ST1, HSD11B1L, HSD11B2, HSF1, HSPA12B, HSPG2, HYAL1, HYAL2, IFT140, IGDCC3, IGSF9, IGSF9B, IL4R, IL6ST, IMP3, INF2, INHBE, INO80B, INO80E, INTS15, INTS5, IP6K1, IQCE, IQSEC1, IRF2BP1, IRF3, ITGA3, ITGA5, ITPKC, ITPRIPL1, JAGN1, JMJD4, JMJD8, JPH3, KAT5, KATNB1, KAZN, KCNAB2, KCNG1, KCNH2, KCNK12, KCNK5, KCNN1, KCNQ2, KCTD5, KDM4B, KEAP1, KHNYN, KIAA0930, KIAA2013, KIF1A, KIF26A, KIF7, KLF10, KLF11, KLHDC8B, KLHL21, KLHL22, KLHL25, KLHL26, KNDC1, KRABD3, KRI1, KRT18, KTI12, L1CAM, LAMA5, LATS2, LBH, LCK, LCMT2, LDB1, LDOC1, LENG8, LGALS3BP, LGI4, LHPP, LIF, LINGO1, LLGL1, LMCD1, LMF1, LMNB2, LONP1, LOXL1, LPAR2, LPCAT1, LPIN2, LRFN1, LRFN3, LRP1, LRP3, LRP5, LRRC14, LRRC41, LRRC45, LSM10, LSR, LSS, LYNX1, LZTR1, LZTS1, LZTS2, MAEA, MAF1, MAN1B1, MAN2B1, MAP1S, MAP2K3, MAP2K7, MAP3K12, MAP3K6, MAPK12, MAPK8IP1, MAPK8IP3, MAPKAPK2, MAPKAPK3, MARK4, MARS2, MAST1, MAST2, MATCAP1, MAZ, MBD3, MBOAT7, MBP, MCAT, MCM3AP, MDFI, MEA1, MED15, MED16, MED25, MEF2D, MEGF8, MEIS3, MEN1, MFSD12, MFSD2A, MGAT1, MGAT4B, MGAT5B, MIB2, MID1IP1, MIF4GD, MINK1, MMP14, MMP15, MNT, MOB2, MOB3A, MOGS, MON1A, MORC2, MOV10, MRPL12, MRPL43, MRPS12, MRPS2, MRPS26, MRPS34, MTA1, MTSS2, MUC3A, MVD, MXRA8, MYCN, MYLIP, MYO18A, MYO9B, NACAD, NACC1, NAGLU, NALF2, NAT14, NBL1, NCKAP5L, NCKIPSD, NCOR2, NCS1, NDST1, NEFH, NES, NFASC, NGFR, NGRN, NHERF1, NHSL3, NIBAN2, NINJ1, NISCH, NKAIN1, NLGN2, NLGN3, NLRX1, NOS1AP, NOTCH1, NPLOC4, NPTX2, NR2F6, NRG3, NRSN2, NRXN2, NT5M, NUMBL, NUP210, NYNRIN, OGDHL, OGFR, OLFM2, OPN3, ORMDL3, OTUD5, P2RY11, P4HB, PABIR1, PACS1, PACS2, PACSIN3, PAK4, PALM, PAMR1, PANX1, PANX2, PAQR8, PARS2, PASK, PCBP4, PCDH1, PCDHAC2, PCIF1, PCK2, PCYT2, PDE2A, PDE4A, PDGFRB, PDLIM2, PDZD4, PELI3, PELO, PER1, PEX11B, PEX16, PEX6, PFKFB4, PGAP3, PGAP6, PGP, PHC2, PHF23, PHLDB1, PHYHIP, PI4KB, PIAS4, PICK1, PIEZO1, PIGQ, PIM1, PIM3, PIP5K1C, PIP5KL1, PISD, PITPNM1, PJA1, PKD1, PLAGL2, PLCG1, PLEC, PLEKHG2, PLEKHG3, PLEKHG6, PLEKHH3, PLEKHO1, PLIN3, PLXNA1, PLXNB2, PLXND1, PNMA1, PNPLA6, PODXL2, POLG, POLR3H, POLRMT, POM121, POP7, PPARD, PPL, PPM1J, PPP1CA, PPP1R1A, PPP1R8, PPP1R9B, PPP2R2C, PPP2R2D, PPP2R5D, PPP4C, PPRC1, PRDX5, PREX1, PRKCG, PRKD2, PRMT2IP, PRODH, PRR12, PRRT2, PRRT3, PRSS8, PRX, PSKH1, PTCD1, PTK7, PTMS, PTOV1, PTP4A3, PTPN23, PTPN5, PTPRF, PTPRN2, PTPRU, PUF60, PURA, PUS1, PVR, PXN, PYCR1, PYGB, PYGM, QSOX1, QSOX2, RAB11B, RAB11FIP3, RAB37, RAB39B, RAB40C, RAB9A, RAC3, RALY, RANGAP1, RAPGEF1, RARA, RARG, RASD2, RASSF1, RASSF4, RBFOX3, RBM38, RBPMS2, RCE1, RCOR2, REEP2, RELA, RENBP, RETSAT, REXO1, RFNG, RFX5, RGMA, RGMB, RGP1, RGS14, RGS16, RGS3, RHBDF1, RHBDF2, RHOBTB2, RHOD, RHOG, RHOH, RHOU, RHPN1, RIC8A, RIMKLA, RIMS4, RNF157, RNF187, RNF26, RNF40, RNPEPL1, ROGDI, RPP25, RPTOR, RPUSD1, RRP12, RSPO4, RTKN, RTN4R, RTN4RL2, RUSF1, S100A16, SAC3D1, SACK1D, SACK1G, SACK1H, SALL2, SAMD4B, SART1, SBF1, SBK1, SCAMP4, SCARA3, SCARB1, SCN5A, SCO2, SCRIB, SCRN2, SCUBE1, SCYL1, SDC3, SDF2L1, SDF4, SDK1, SDK2, SEC13, SEC61A1, SEMA3F, SEMA4A, SEMA4B, SEMA4C, SEMA4G, SEMA6B, SENP3, SENP8, SERPINE1, SERPINF1, SERPINH1, SERTAD3, SESN2, SETD1A, SEZ6L2, SF1, SFRP2, SGSM2, SGTA, SH2D5, SH3BP5L, SHARPIN, SHC1, SHF, SHISA6, SIGIRR, SIL1, SIPA1, SIRPA, SIRT3, SIT1, SKI, SLC10A3, SLC12A4, SLC12A7, SLC12A9, SLC15A3, SLC1A5, SLC22A23, SLC25A1, SLC25A22, SLC25A23, SLC25A29, SLC25A39, SLC25A43, SLC25A44, SLC26A11, SLC27A1, SLC27A4, SLC29A3, SLC2A1, SLC30A3, SLC33A2, SLC35A2, SLC35A4, SLC35C1, SLC35E4, SLC35H1, SLC37A4, SLC38A10, SLC38A12, SLC39A3, SLC3A2, SLC44A2, SLC4A2, SLC61A1, SLC66A1, SLC66A2, SLC67A2, SLC6A9, SLC7A5, SLC7A8, SLC8A2, SLITRK5, SLX9, SMAD7, SMARCD2, SMO, SMOX, SNAP47, SNAPC2, SNAPC4, SNN, SNRNP70, SNX21, SNX33, SOBP, SOCS5, SOCS6, SORBS3, SOX13, SP2, SPATA2, SPATA20, SPEG, SPG7, SPIB, SPINT1, SPRY2, SPRY4, SRC, SRCAP, SREBF1, SRRM2, SSH3, ST14, ST6GALNAC4, ST6GALNAC6, STARD10, STARD3, STC2, STEAP3, STK10, STK11, STK11IP, STK16, STRADA, SUFU, SUN2, SURF4, SUSD3, SUV39H1, SYMPK, SYNGR2, SYNGR3, SYT11, SYT2, SYT3, TAB1, TACC3, TADA3, TAF6, TAF6L, TAFA5, TAGLN2, TARBP2, TARS2, TBC1D10B, TBC1D9B, TBCD, TBKBP1, TBL2, TCF25, TEAD2, TEAD4, TECPR2, TEF, TELO2, TENT5B, TET3, TEX264, TFIP11, THAP11, THAP4, THAP7, THRA, TK1, TLCD1, TLCD3A, TLCD3B, TLE5, TM7SF2, TMED9, TMEM11, TMEM115, TMEM160, TMEM177, TMEM185B, TMEM200A, TMEM203, TMEM223, TMEM231, TMEM44, TMEM52, TMEM8B, TMEM92, TMUB2, TNFRSF10C, TNFRSF11A, TNFRSF12A, TNFRSF8, TNK1, TOLLIP, TOM1, TOP3B, TOR1A, TP53RK, TPD52L2, TRABD, TRAF3, TRAF4, TRAF7, TRANK1, TRAPPC12, TRAPPC9, TREX1, TRIB3, TRIM21, TRIM62, TRIM8, TRMT61A, TRPC4AP, TRRAP, TSC2, TSC22D1, TSC22D4, TSPAN17, TSPAN18, TSPAN9, TSPYL2, TSPYL4, TSSC4, TST, TTLL3, TTYH3, TUBB4A, TUBB4B, TUBG1, TULP3, TXNL4A, TYK2, TYRO3, TYSND1, UAP1L1, UBAP1, UBE2J2, UBL4A, UBTF, UBXN6, UCK1, ULK1, ULK3, UNC119, UNC5A, UNC5B, UNC93B1, UNKL, UPF1, UQCC4, URB2, USP5, UVRAG, VANGL1, VASH1, VASP, VAV2, VGLL4, VPS11, VPS18, VRTN, VWA1, VWCE, WDR13, WDR24, WDR6, WDR62, WDR81, WDR90, WDTC1, WFS1, WIPI2, WIZ, WNK2, WRAP53, WRAP73, XPC, XRCC3, YARS2, YDJC, YKT6, YPEL1, ZBED3, ZBTB39, ZBTB48, ZBTB7B, ZC3H3, ZC3H7B, ZER1, ZFP36L1, ZFP41, ZFTRAF1, ZFYVE1, ZKSCAN2, ZMYND19, ZNF205, ZNF219, ZNF280D, ZNF282, ZNF335, ZNF358, ZNF511, ZNF512B, ZNF513, ZNF574, ZNF576, ZNF579, ZNF581, ZNF646, ZNF672, ZNF687, ZNF688, ZNF76, ZNF768, ZNF775, ZNF784, ZNF787, ZNRF3, ZSCAN10, ZSWIM4, ZXDC
Column: supp_073502.119_Supplemental_TableS2_VennDiagram_Overlap_Analysis_GeneLists_SuppTable.xlsx-UpRegulated_vs_m6A-RIP-UpRegulated_vs_m6A_RIP
Caption: Supplemental Material

Genes (127): ABCE1, ADAM10, ANGEL2, ARHGAP18, ARID1B, ARID2, ARL6IP1, ATP1B1, AXL, AZIN1, B2M, B4GALT1, BCAP29, BCLAF1, C18orf54, CA5B, CACNA2D1, CASP2, CBX5, CCAR1, CCT5, CDK2, CEBPZ, CENPN, CEPT1, CPS1, CXADR, DNAJC3, DOCK5, DPYSL2, DR1, DSG2, EIF2A, EIF2S3, EIF3D, EIF4B, EIF4G2, ENAH, FANCD2, FERMT2, GOLM2, H2AZ1, HELZ, HIPK1, HMGCS1, HNRNPH1, HSPA8, KCTD12, LBR, LIMA1, LPP, MAGT1, MAPK1IP1L, MCFD2, MEX3D, MMS22L, NAA20, NDUFA12, NOL9, NUCKS1, NUDT19, NUP107, NUP155, NUP50, NUSAP1, OGT, PHKB, PITPNB, PNPT1, PPP1CB, PPP2R5C, PRR11, PSMA3, PTPN11, PTPN14, RALGPS2, RAP2B, RAP2C, RASSF3, RB1, RINT1, RPP30, SAR1A, SDAD1, SERINC3, SET, SF3A3, SKIL, SLC11A2, SLC16A1, SLC35F2, SLC38A1, SLC39A10, SLC39A11, SLC39A9, SLC7A2, SNX27, SPAG5, SS18, SSR1, STK17B, STK4, STOM, STRN3, STT3A, TAOK1, TBC1D24, TIPIN, TMCO1, TMEM209, TMEM33, TOR1AIP2, TSC22D2, TUBGCP4, TXNRD1, UBA6, UBE2J1, UBE2V1, UBE4A, UPF2, UQCRC2, USP9X, XPO1, XPO4, XPOT, ZC3HAV1, ZNF207
Column: supp_073502.119_Supplemental_TableS2_VennDiagram_Overlap_Analysis_GeneLists_SuppTable.xlsx-DownRegulated_vs_YTH2-RIP-DownRegulated_vs_YTHDF2_RIP
Caption: Supplemental Material

Paper: PMC7266156 (part 3 of 4)
